Paper: PMC4814902 (part 3 of 3)
Source: Rummagene, which extracts columns of genes from supplementary tables. Genes are given as human symbols even where the study used another organism, and not in the table's order.

Column: srep23857-s1.xls-Table_S17-Supplementary_Table_S17
Caption: Supplementary Information
Genes (365): ZNF441, C3orf38, PSPC1, SRGAP1, SRGAP3, GSTT4, DEFB109B, MAML3, BCL9L, PLEKHA3, ARHGAP11B, CDC73, RPL30, VOPP1, CLCA4, KIAA1217, NEDD4L, CLEC16A, ADGRB2, PTPRQ, SPATA31A5, SGSM2, AXIN1, SIRPB1, ADAMTS16, RTN4, GNMT, MTAP, NDUFAF2, RC3H2, CD8A, DCUN1D4, EPN2, SPRY2, PHACTR3, SOX7, ZMYND8, MAPRE1, PLCE1, TBXAS1, UQCRFS1, RSRP1, CASK, TRIM43, ARRDC4, SCN9A, IVD, CHST5, SCFD2, FIBCD1, MRPS30, ZNF92, CELA3B, PLA2G4F, ERRFI1, SP110, USP17L2, TOM1L1, MYOCD, SEZ6L, LUZP2, ITGA8, TMEM120B, VSTM2A, FUS, NIPBL, AGAP6, FFAR3, ATP2C1, PTEN, ANKRD30BL, LILRB3, ASIP, PRAMEF1, ARHGEF35, MGAT1, CEP128, OR2A7, SCLT1, HOGA1, ZNF71, TENT5C, SHB, SCG5, MLIP, DMBT1, WWC2, STRC, LURAP1L, VMP1, TRIM52, ANKRD30B, SPATA31A3, TLX3, TMEM215, MED24, SNRNP70, TOR4A, PRR20C, ABHD17A, PTP4A1, MCF2, UBALD1, TBC1D9, DST, DUOXA2, NMBR, CTNS, SMC6, TTYH1, CWH43, RAB7A, USP34, HPGD, SLC45A1, PTPMT1, FAM171A1, BACH1, WSB1, DSTN, COMT, MID1IP1, TCERG1, EIF5AL1, UNC5B, THAP1, GARIN6, SMR3B, LPXN, RSPH9, WDR11, ARHGAP44, NAV3, HINT1, LRATD2, PIP5K1B, SNX7, SNU13, RPS6KB2, TMEM170A, APOBEC3A, FGFR2, MICALL1, CACNA1D, HNRNPA1L2, FMR1NB, PABPC5, FAM135B, OR4Q3, BASP1, TP53, ANXA8L1, RAC3, OTC, RAB3C, CDRT4, TP53TG3B, KIAA1328, OR10H5, PITPNC1, RPH3AL, PKD1, NEIL3, SLCO2B1, BCL2L11, CYP4F2, MET, CD2AP, GRAPL, PAIP1, ROBO2, SLC44A2, TMTC2, ZNF33B, SHROOM3, SLC7A3, KYNU, TARP, KIF7, DIPK2B, SPRR2D, OMG, ZNF703, NUFIP1, CRYBG3, KIF26B, PPTC7, PHF21A, DDX1, IL5RA, CASP10, PSG4, SRRM2, BRIP1, ARFGEF3, PLEKHG1, SUCNR1, YJU2, RASGRP3, USP33, KCNJ8, STS, NSD1, OR5C1, MLXIP, KCNB1, KLHL13, SCHIP1, ALG1L2, SFMBT1, G3BP1, ARAP2, TFG, RBM47, MLYCD, MGST1, FRK, PHLDB1, GALNT3, ENPP6, GABRR2, ARHGEF5, POTEG, KIF2A, FCGR2C, SHROOM2, DDHD2, SLC13A1, MLLT1, CHD7, MED19, CRPPA, GP6, SACK1E, ARFGEF2, POLR3B, RANBP17, NTAQ1, CFAP47, DNM2, NDUFA7, OR2AT4, CD8B, NOM1, FADS3, CASP1, MITF, PPL, SLC18A1, PKHD1, FBXO27, SP8, NPRL3, MPLKIP, ZNG1A, CDH13, TBC1D3B, MGAT5, KIF5B, PRSS1, CBLN2, GRB7, PRR5, KCNG1, DNAH10, ANKRD44, CDC42SE2, SAXO2, RPS21, CT45A3, SH3BGRL, SHPK, SLCO3A1, ITGAM, NSDHL, THADA, VCP, DEDD2, SAE1, SAMD12, PCDHA11, SYCP2, RPRD1B, FAM86B2, PIRT, QRFP, OR4C11, TRNP1, HCN1, BEST3, XPO1, CSE1L, LYZL4, GOLGA8A, TPST1, ELF1, CTNND1, DPYD, UBR4, GPX4, CLCN4, PUDP, CT45A2, PAIP2, STK32B, GUCY1A1, ERBB2, SUMF1, GABBR2, VCX, C20orf173, LRP2BP, IGSF1, PRR20B, UBQLN2, WARS2, GGH, BUB1, ABTB2, TUBB, UFL1, ERG, SH2D1A, DPH3, CES1, PRRC2A, FLNB, EXD3, BDNF, INTS3, AGBL4, RASGEF1C, APTX, DIAPH3, SHISA2, IL1R2, RGS6, DNAJC22, DRC8, PAWR, CARD11, LMO7, SLC5A8, ALPG, WWC1, SH3RF2, EDAR, SSBP4, ELFN2, BCR, DPP10, CT45A1, FAM149A, FRMD4B, C16orf89, FAM133A, LTO1, OGT, GYPE, NUP214, ERBB4, OGDH, LIMCH1, ADAMTS2, CYP2A6
